Paper: PMC12059684
Gene lists read by software from the paper's tables and supplementary files (Rummagene). Names were converted to human gene symbols, whatever the organism studied; row order is not kept.

Column: main.nxml-Table_4-Isolate_No
Genes (5): ACKR2, CENPX, DIO2, MAB21L3, UBA7
